Paper: PMC9095480
Source: Rummagene, which extracts columns of genes from supplementary tables. Genes are given as human symbols even where the study used another organism, and not in the table's order.

Column: 41380_2021_1378_MOESM2_ESM.xlsx-Supp_T3-geneSymbol; 41380_2021_Article_1378.nxml--Gene
Caption: Supplementary tables
Genes (15): ANKS3, DHX16, DYRK2, JDP2, LAMA3, PHGDH, PRPF8, RNLS, SHMT2, SLC1A5, SLC43A1, SLC7A11, TCF3, TPD52L1, TRA2B

Column: 41380_2021_1378_MOESM2_ESM.xlsx-Supp_T8-Gene
Caption: Supplementary tables
Genes (396): ABCA2, ABHD15, ABHD16A, ABR, ACTN4, ADAM10, ADGRD1, ADGRL1, ADGRV1, AFF1, AGO2, AGPAT3, AKR1A1, ANKS3, ANP32B, ARHGAP10, ARHGAP15, ARHGAP27, ARHGEF1, ARHGEF16, ARHGEF17, ARID1B, ATG2A, ATL3, B3GNT7, BASP1, BCAN, BCL2, BICRA, BNIP3, BRD4, BRF1, BSDC1, C1orf216, C6orf132, CA5A, CACNA1G, CALHM3, CAND2, CAP2, CBFA2T3, CBX5, CCDC116, CCDC24, CCDC92, CCNDBP1, CD2, CD300LG, CD48, CD5, CD96, CDC42BPB, CDC7, CDK2AP2, CDYL, CEMP1, CERK, CES3, CFAP73, CHCT1, CHD4, CLASRP, CLN5, CMIP, CNNM4, COPA, CPEB3, CPSF6, CPT1A, CRBN, CREBBP, CRISPLD1, CRYBB1, CSAD, CSK, CSNK1D, CSNK1G2, CSNK1G3, CTDSPL, CUX1, CYBC1, CYRIA, DCUN1D1, DENND2B, DENND2D, DEPDC1B, DGAT1, DGKZ, DHCR24, DHX16, DHX37, DNAI2, DOCK3, DOP1B, DPYSL3, DQX1, DST, DUT, DYRK2, EDC3, EDEM1, EFCC1, EHBP1L1, ELF2, ELOVL6, EML2, EPHA4, EPN2, EPS15L1, ERGIC1, ESRP2, ETV6, F12, FAM13A, FAM43A, FAM89B, FAR2, FBLN2, FBLN7, FBXL14, FGFBP2, FGFRL1, FHOD3, FOXK1, FOXN3, FOXP1, GAK, GALNS, GALNT10, GBE1, GFI1, GIGYF1, GLDN, GMEB2, GPR39, GRAP2, GRIN2A, GRK6, GTPBP1, GUSB, HBG2, HDAC4, HDAC9, HDLBP, HEXIM1, HGD, HID1, HIVEP1, HNRNPC, HOXB3, HOXB4, HSD11B1, ICA1, IFT81, IGF2R, IGFBP6, IL23A, IL2RB, IMPDH1, INO80E, INPP5F, INTS1, IRF1, ITGB8, ITIH1, ITSN2, JADE2, JARID2, JDP2, KCNAB2, KCNN4, KCNQ4, KDM4B, KIF1B, KIF1C, KIF21B, KLF13, KMT2C, KSR1, LAMA3, LARP4B, LAT, LCK, LDB2, LEF1, LENG8, LINGO3, LMF1, LMTK1, LOXHD1, LOXL1, LPAR2, LRP5, LRP6, LRRC56, LRRC8D, LSM14A, LYPLA2, M1AP, MACC1, MAD1L1, MAGI2, MAML2, MAP4K4, MAST3, MAZ, MBLAC1, MBNL1, MCF2L, MCM2, MFAP4, MGLL, MGRN1, MIB2, MIF4GD, MLLT3, MOB3A, MPRIP, MRM3, MRPL44, MSANTD3, MTA1, MTMR7, MXD4, MYO1C, NADK, NDRG2, NDUFS6, NEDD9, NFAT5, NFE2L3, NFIX, NHERF2, NOTCH1, NPM1, NRXN2, NSD1, NSD2, NTRK1, NUCKS1, OSM, OVCH1, P4HA2, PAK1, PCCA, PCED1B, PCGF3, PDE3A, PDE6A, PDGFA, PDGFRB, PDLIM4, PDXK, PEX14, PFKFB4, PGLYRP2, PHGDH, PHOSPHO1, PHRF1, PIEZO1, PIKFYVE, PIP5K1C, PKM, PLD6, PLEKHA6, PNPLA7, PNPO, POLR3GL, PPM1F, PPP1R18, PPTC7, PRDM10, PRELP, PRKAG2, PRKAR1B, PRPF8, PRTFDC1, PRXL2A, PSAT1, PSMA1, PSMB7, PTK7, PTPN6, PTTG1IP, PUF60, PYCR1, RAD51B, RAI1, RASA3, RASGRP1, RBMS1, RECQL5, RGS13, RILP, RNF216, RPS6KA1, RPTOR, RUNX1, SATB1, SBNO2, SCAP, SCIMP, SEC14L1, SECTM1, SEMA4B, SERPINE3, SIK3, SKI, SLC12A4, SLC16A3, SLC1A5, SLC25A42, SLC26A9, SLC38A1, SLC39A13, SLC43A1, SLC5A10, SLC66A1, SLC6A9, SLC7A11, SLC7A5, SLX9, SMAD3, SMCHD1, SNTG1, SREBF1, SRF, SRSF10, STAM2, STC2, STK40, STXBP6, SUGCT, SUSD6, SYNPO, TACC1, TAF1D, TANC1, TBC1D14, TBC1D16, TENM4, TENT4A, TERF2, TFDP1, THOC5, TMEM184B, TMEM45B, TMOD3, TNIP1, TOLLIP, TOP1MT, TP53INP1, TPCN2, TPD52L2, TPRA1, TPRG1L, TPST2, TRA2B, TRABD, TRIM26, TRIM39, TSC2, TSPAN4, TSPOAP1, TTC19, TTYH3, TXLNA, TXNIP, UBR4, UNC119B, UNC13D, UQCRFS1, USP36, USP42, VPS37B, VWF, WDFY3, WDR1, WDR77, WDR81, WDR83, XKR6, XPO6, XPOT, XYLB, ZFPM1, ZMYND15, ZNF213, ZNF48, ZNF487, ZNF710, ZNF787, ZNRF1, ZSCAN25, ZSCAN5B, ZSWIM1
